Gene lists read by software from the paper's tables and supplementary files (Rummagene). Names were converted to human gene symbols, whatever the organism studied; row order is not kept.

Genes (11): KRT19, CD163, GAPDH, CD86, MRC1, CD68, EHF, CDK2, PCNA, PTPRC, GLI1
Column: MCO2-5-e535-s002.docx-0-Antigen

Paper: PMC11089446
